Paper: PMC11563940
Gene lists read by software from the paper's tables and supplementary files (Rummagene). Names were converted to human gene symbols, whatever the organism studied; row order is not kept.

Column: mmc1.xlsx-S3-PG_Genes
Genes (886): PRTN3 GPS1 FKBP3 PNP RSU1 PTBP1 GLOD4 APOH IST1 IQGAP2 EIF4A2 CAND1 LYZ ITIH2 GMFB PCBP2 APOC3 OXSR1 NAP1L1 A2M DNM2 LRRIQ4 LRG1 PRPSAP1 CD101 SRGN PDE9A SRI CFH STOM ATIC PSMB4 ATG7 HNRNPD CD5L NSFL1C XPO1 TXN ANXA1 CLC YWHAE ALAD H1-3 GAPDH GLIPR2 SERPIND1 EPX CUL3 PSMD7 PPP2CA PLAA CD59 AKR1A1 PRDX4 YWHAQ GSTP1 YARS1 NANS NUTF2 AMPD3 DCAF11 TMOD1 PSMG1 HBZ PCBP1 YWHAH TBCA PSMC6 LCN2 YWHAZ PSMD14 HINT1 GDI1 ITGAM ETFBKMT MTHFD1 SEC14L4 GYPA SAA4 PLPBP BMP2K RIC8A RPLP1 MPP1 CSNK1A1 EIF3J ITGA2B SH3BGRL3 RNF123 HDDC3 BOLA2 RAB8A CTPS1 SH3GLB2 CYRIB MAPK1 RIDA CARHSP1 RUVBL1 ITGA10 APEH PSMB7 CAD SERPINA6 KNG1 ITIH1 CARM1 ZNF268 PFDN2 CZIB HEBP2 RAN VBP1 PPP6R3 PA2G4 MYG1 ATP6V1H UBA1 YBX1 PAFAH1B3 PAICS PSMD13 PEPD ENOPH1 CSTB C9orf40 SEPTIN12 PARK7 PSMB5 WARS1 RAB27B APOC1 ACTR2 EIF4A1 SERPINC1 UBE2O MTPN RAB10 AZU1 GLRX3 WIPI2 PSME1 ALDH1A1 PAFAH1B1 PSMC4 ACYP1 PGM2L1 CAVIN4 CCT8 PSMG4 COPS4 GLRX FLOT1 OBSCN TPT1 ADISSP PFN1 ALDOA TRAF6 MAPRE1 CLNS1A VTA1 RGS10 UBE2B IPO5 RILP ABCE1 CHMP2A PLEK PNPO PSMD10 EXTL1 FTH1 PRDX2 GPX1 TSN CAPN1 SERPINB6 ADK C5 ACTR1A LTF C4BPA MSN CCT4 HBD SGPP1 OARD1 SLC2A1 AKR1B1 TPM1 PSMB2 PKM NCAM1 EIF4B APOA4 GRHPR SLC30A5 NAGK ACTR3 HSP90B1 FLNA THBS1 GMPPB HUWE1 G6PD TTC38 PSMA6 FAH SH3BGRL KPNA6 CD44 EIF6 OTUB1 VTN PSMD1 SNX2 HSPA4 SELENBP1 PGK1 PPP1R14B AARS1 CPB2 AHCY PRKRA HBE1 TXNL1 TTN TANGO2 NAPA HSPB1 PSMC5 ATG4A HNRNPA1 CDPF1 QDPR UFC1 STIL WDR77 PSMA1 TPI1 VASP PPP6R1 DCUN1D1 CUL2 PPP1R7 ADH5 CTPS2 PSMD4 CA3 ACTB C8B ENO1 PSMD11 UBE2V2 GABARAPL2 CAT P4HB PSME2 PURA MDP1 AKR7A2 LXN PSMD3 UBA5 PSMB1 PCBD2 FASN CAP1 NAP1L4 RANBP1 ZYX GMPR PIP4K2A DSP LHPP CP PYCARD AHSG ENOSF1 TXNRD1 C7 AP2A1 CRKL TUBB1 YBX3 PSMB3 PTPA STX7 EIF4G1 MNDA DNAJA2 AGT APCS CYB5R3 GBE1 MYH9 HGS ABRACL ENO2 RPE WBP2 IPO9 CHN2 PDCD6IP KRT10 HELZ TTLL12 CNP PPIA GGCT SCFD1 A1BG HSPA8 MTURN FAHD2A CFI ACKR1 SCRN1 PCMT1 CAPZA2 RNASE3 MMP9 KRT16 ACSL4 RNH1 ARG1 FLNB PF4 PDIA6 NME2 NIF3L1 SMIM1 CMBL H1-4 UBE2L5 AARSD1 MINDY3 SKP1 PDCD6 SERPINF2 AMBP PLSCR4 MIF VCL TNPO1 APRT KRT6A CCS DCXR GSPT2 TUBB4B PITPNA RPL13 PPP2R1A HEBP1 ADD1 EIF5 TAGLN2 SHMT1 NQO2 ALDH16A1 RAP1B FSCN1 MPST DNAJB2 PRDX1 TKFC GNG2 RAC1 RHAG PPP2R5D USP9X C1QC PPCDC RRM1 HBA1 NPEPPS LRRC57 CLU MYL4 STMN1 GNPDA1 RDX PPP2R2B EIF5A PRPS1 UBQLN1 MRI1 GMPR2 SMYD5 AZGP1 ACAT1 SLC29A1 IGL COPS7B PKLR PFDN1 TUBA1A RAB14 UBXN1 KMO IDH1 RAD23B CBR1 KRT2 MROH2A FGG LANCL1 MTAP GPI TF DCTN2 CDC42 PRMT5 FTL C3 NADSYN1 PFAS GALNT10 KYAT1 YOD1 PTPN11 PGLYRP2 CUL5 IAH1 RAB1A THG1L CCT7 THOP1 UBR4 RAP1A GSPT1 MVD ASL ADPRS RTN3 RAB7A C1QB GMPPA PRKACA SERPINA3 LZIC SELENOO TLN1 STON2 TPM3 TALDO1 PSMB6 EPB41 NECAP2 APOD IGBP1 PSMA2 HNRNPF PAK2 DNAJA4 LANCL2 RNPEP FBXO7 RNASE2 GCA CAPNS1 LGALS3 CIAPIN1 PGAM1 CHMP6 CARMIL1 PFDN4 OPTN HMBS SLC4A1 ATPAF1 PEBP1 BROX TXNDC17 TCF25 CA2 CIAO2A PPBP MAP2K2 PSAT1 PSMA4 AHSP CMYA5 LDHB HDHD2 UCHL3 ICAM4 EEF1G ISOC1 NAE1 DBI ALB SERPINF1 PSMA3 BKGD REDIC1 PDIA3 PSMD9 F2 RAB18 ISG15 NEDD8 PRKAR1A PRPSAP2 RPLP2 DNAJB1 FGA RFESD ARHGDIA HAGH CLIC2 EIF2S2 LUM NPM1 IGF2BP3 HPRT1 NAPRT ACOT7 GSTO1 GSTM3 LDHA YWHAB PIN1 PPIL3 GYPC URM1 APOB ADAM17 CCT3 VCP RAB6A DNPH1 PLG BPGM VAT1 HSPBP1 PRAMEF12 MMRN1 ENDOD1 PDXP PXDNL NUBP2 PON1 PGD DHX9 ATP6V1F YKT6 MAP2K3 CALR TGM2 GSN FDPS USP5 MDH1 HBB CDC37 PFDN6 PSMD2 PTMA MCTS1 KRT5 KRT14 ALDOC GSR SPTB ATP2B4 ADD2 KEL SORD PTGR1 DDI2 SEC14L2 PTRHD1 PTGES3 CYB5A GGACT FABP5 S100A11 ESD HBM GCLM PPA1 PSMD8 CORO6 RHCE UGP2 AK1 GUK1 CSE1L CAST PRSS3 GOT1 NUDCD1 ACP1 COPS7A EZH1 PRPS2 OLA1 SGTA TUBA4A CHORDC1 FN1 CALU UROS CFL1 KRT17 PITHD1 RAP2B ANXA7 NACA APOA2 NUDCD2 APOC2 EZR ZC3HAV1 ATP6V1B2 DAPK1 ABCC11 TKT STAM KRT6B FH PPCS CNRIP1 ITIH4 CFB KIF2A IDE PGP GLMN DDT MAN2C1 ORM1 PPIH SETD9 HPX MIEN1 AGO2 CRLF3 CMPK1 IGLL5 STK3 NME1 LRP1 DAZAP1 PDCD10 PDAP1 CAVIN2 HP USP14 PFKL PDCD5 COPS6 EPS15 PRDX6 EEF2 H4C1 CCT2 CAPZB EPB42 DSTN NIT2 ITIH3 GFUS FN3K RAD23A CCT5 AKR1C3 EIF2S3 HDGF RAB35 BCAM ARHGAP1 GCLC GAPVD1 TBCEL UBAC1 UFM1 DIAPH1 FCN3 ADSL S100A8 RUVBL2 DTD1 VPS37C PIEZO1 CD47 ATP5F1B SNX29 PSMF1 S100A6 MYL6 S100A12 BANF1 PSMA5 RTN4 PAFAH1B2 GET3 UBE2N MPO GDI2 PSPH GC PSMA7 COASY COPS5 PIEZO2 PGLS FERMT3 USP15 HBQ1 GRIP1 RABGGTB NSF PDE12 NAA25 REXO2 NIT1 COPS8 SERPINA1 UBE2K ARF1 DARS1 NUDT5 JCHAIN ACTN1 TCP1 UBE2V1 SH3BGRL2 ACAT2 DCTN1 ATP6V1G1 RAB1B C8A COPS2 XPO7 PPP6C EIF2B1 PEF1 PSMD12 BLMH B2M FLOT2 UMAD1 PSMD5 DERA DMTN ABCB6 ZNF451 CST3 DNAJC9 UBE2L3 BLVRA NT5C PYM1 KPNB1 PYCR3 CA1 TIMM9 PPM1F CAPZA1 ANK1 SPTA1 CARS1 DTYMK C9 ANXA3 GSTT1 F13A1 ELANE CLRN2 SRXN1 C4A PSMD6 BAG1 GTPBP1 SOD1 UCHL5 COPS3 CUTA MYH10 DBNL FGB LAP3 ABHD14B APOE CLIC1 PI16 PHPT1 GSS PPM1A ATXN10 EIF2B5 INSRR KRT1 UROD DNPEP DYNLL2 WDR1 SERPINB1 PGM2 HRG ECPAS AFM MPHOSPH9 TPP2 PRXL2B C4B MAPK1IP1L WDR91 PSMC1 ACHE CPPED1 ATP6V1A CTSG PSMC2 LASP1 YWHAG LYPLA1 ERMARD CUL1 RBX1 PSMC3 KRT9 DPCD C8G BLVRB LCP1 AP2S1 HSPA5 CHMP4A PFKM GART EIF2S1 FAF1 STIP1 FN3KRP GLO1 DHRS11 PLIN3 TAOK3 ALDH9A1 FKBP1A USP7 S100A4 ACTG1 PROS1 IRGQ S100A9 HSP90AA1 SCRN2 SERPING1 TTR RAB5B LTA4H QNG1 ORM2 EIF4E EIF4EBP1 ST13 GPX4 APOA1 HBG1 DPP3 VPS4A IPO7 HNRNPK CCT6A HSP90AB1 CLTC SUGT1 SNCA UBE2H AP2B1 TMSB4X ATG3 CFD CUL4A BSG DDB1 ACLY COPG1 HBG2 RPIA
